Paper: PMC10802047
Source: Rummagene, which extracts columns of genes from supplementary tables. Genes are given as human symbols even where the study used another organism, and not in the table's order.

Column: 40164_2024_475_MOESM2_ESM.docx-2-Primer_sequence
Genes (8): NFATC3, LEF1, WNT7B, GAPDH, FZD7, ZMIZ2, PPP3CB, WNT10A
